Paper: PMC8961674
Gene lists read by software from the paper's tables and supplementary files (Rummagene). Names were converted to human gene symbols, whatever the organism studied; row order is not kept.

Column: Table2.XLSX-Retinitis_pigmentosa-Genes_HS
Caption: Click here for additional data file
Genes (75): RPE65 SLC7A14 ARL6 NEK2 DHX38 TOPORS NEUROD1 ABCA4 NRL TULP1 CLCC1 RBP3 SEMA4A DHDDS KLHL7 MERTK IDH3B RP1 RDH12 AHR CRB1 FAM161A PROM1 TRNT1 SPP2 CNGA1 ARL3 USH2A PRPF4 ARHGEF18 RGR IMPG1 PRPF6 TTC8 PDE6B RLBP1 CNGB1 CERKL PRPF8 PRPF3 KIZ PRCD BEST1 EMC1 ADIPOR1 POMGNT1 ROM1 IFT172 FSCN2 PRPH2 MVK HK1 GUCA1B IMPDH1 PRPF31 CRX REEP6 RP1L1 SPATA7 CLRN1 BBS2 BBS1 PDE6G LRAT MAK PDE6A IMPG2 IFT140 SAG AGBL5 HGSNAT ARL2BP SNRNP200 RHO NR2E3

Column: Table2.XLSX-Cone_or_cone-rod_dystrophy-Genes_HS
Caption: Click here for additional data file
Genes (30): GUCY2D PITPNM3 CNGA3 SEMA4A AIPL1 PDE6H CRX CDHR1 GNAT2 PDE6C ADAM9 RAB28 RPGRIP1 IFT81 PROM1 CACNA2D4 ATF6 CNNM4 RIMS1 UNC119 ABCA4 CERKL PRPH2 TTLL5 POC1B GUCA1A CEP78 RDH5 KCNV2 CNGB3

Column: Table2.XLSX-Congenital_stationary_night_bli-Genes_HS
Caption: Click here for additional data file
Genes (12): RDH5 SLC24A1 GPR179 GNAT1 CABP4 GRM6 PDE6B TRPM1 SAG RHO GNB3 GRK1

Column: Table2.XLSX-Leber_congenital_amaurosis-Genes_HS; Table1.XLSX-Leber_congenital_amaurosis-Genes_hs
Caption: Click here for additional data file
Genes (25): IFT38 TULP1 GDF6 RD3 CRB1 CCT2 CEP290 DTHD1 OTX2 CRX NMNAT1 PRPH2 GUCY2D LRAT IQCB1 RDH12 CABP4 IFT140 LCA5 KCNJ13 RPGRIP1 RPE65 AIPL1 SPATA7 IMPDH1

Column: Table2.XLSX-Macular_degeneration-Genes_HS; Table1.XLSX-Macular_degeneration-Genes_hs
Caption: Click here for additional data file
Genes (17): PRDM13 CFH MFSD8 FSCN2 IMPG1 HMCN1 GUCA1B CTNNA1 PROM1 DRAM2 RP1L1 BEST1 ABCA4 ELOVL4 OTX2 PRPH2 EFEMP1

Column: Table2.XLSX-Genes-Genes_HS
Caption: Click here for additional data file
Genes (126): CABP4 NMNAT1 MVK CRB1 DHX38 CEP290 RAB28 PRPF31 GNB3 CLRN1 HK1 DRAM2 AIPL1 ARL2BP CDHR1 USH2A SNRNP200 GUCY2D TRPM1 POC1B GUCA1B SLC7A14 REEP6 AHR PROM1 SEMA4A KCNJ13 MAK MERTK MFSD8 PDE6H KIZ RDH12 TTC8 POMGNT1 CNNM4 PRPF3 CERKL PRPF8 EMC1 TOPORS IMPDH1 OTX2 RPGRIP1 ELOVL4 RD3 SPATA7 RDH5 DHDDS LRAT RGR PRPF6 ROM1 TTLL5 CLCC1 CNGB1 PDE6C GRK1 PITPNM3 TRNT1 IFT140 KLHL7 PDE6B RP1L1 PRPH2 HGSNAT SPP2 RPE65 LCA5 RBP3 PDE6A UNC119 BEST1 SAG NR2E3 RHO NEUROD1 DTHD1 GDF6 RP1 RIMS1 PRDM13 CFH IQCB1 CTNNA1 PRCD CCT2 IFT81 GNAT1 CACNA2D4 IFT38 FAM161A ATF6 SLC24A1 ARHGEF18 GPR179 AGBL5 ADIPOR1 BBS1 CNGB3 TULP1 IMPG2 ARL3 ABCA4 CRX CNGA1 IFT172 GNAT2 IDH3B ARL6 GUCA1A PRPF4 BBS2 NRL CNGA3 IMPG1 EFEMP1 GRM6 PDE6G KCNV2 FSCN2 RLBP1 CEP78 HMCN1 NEK2 ADAM9

Column: Table7.XLSX-Diseases-Genes_HS
Caption: Click here for additional data file
Genes (35): NR2E3 RD3 GUCA1B IMPG2 CNGB3 USH2A RDH5 PDE6G CABP4 AIPL1 PDE6B RDH12 PDE6H SAG IMPG1 CNGA1 KCNV2 PRPH2 CFH DTHD1 GNAT1 PDE6A BEST1 RBP3 RPE65 FSCN2 PDE6C GNAT2 GUCA1A RHO GUCY2D RGR CNGB1 GPR179 GRK1

Column: Table7.XLSX-photoreceptor_genes-Gene_HS
Caption: Click here for additional data file
Genes (42): OPN1SW PRPH2 PDE6C PDC SLC1A7 HNF1A GNGT1 SAG RGR PDE6B RD3 GUCA1B RHO GPR52 CETN1 CABP4 CPLX4 IMPG2 GUCA1A SPTBN2 CNGB1 PDE6A GRK1 MYO3B CNGA1 GUCY2D CNGB3 NXNL1 GNAT1 PDE6G LRIT1 USH2A RRH RDH8 RDH12 CPLX3 MPP4 AIPL1 RCVRN IMPG1 GNAT2 PDE6H

Column: Table4.XLSX-inner_segment_cell_cilium-Gene_HS
Caption: Click here for additional data file
Genes (60): TTC8 CTBP2 BSN TBCC FAM161A CPLX4 KIFAP3 IFT57 RIMS2 WHRN PKM ASRGL1 REEP6 ARL3 LCA5 IFT88 DNM1 IFT122 TOPORS UNC119 EGFLAM MYO3A USH2A IQSEC1 SLC1A7 ADGRV1 NPHP4 KCNE2 MPP4 RPGRIP1 SDCCAG8 USP45 SPTBN2 IFT52 CRB1 ENO2 ATP1B2 IQSEC3 DRAM2 SNAP25 CETN1 DNM2 PCDHB15 CACNB2 NPHP1 CETN3 DLG4 DNM3 CDH23 GUK1 CPLX3 HSPA8 USH1G KIF17 PACSIN1 RIMS1 ATP1A1 KIF3A LRIT1 CROCC

Column: Table4.XLSX-outer_segment_phototransduction-Gene_HS
Caption: Click here for additional data file
Genes (113): SHANK2 PPEF2 PEX6 METAP1 MERTK MYO5A RRH IFT140 NXNL1 ATP8A2 MYO7A MAP1A CALM1 GUCA2B PRPH ARRB1 GUCA1B GNA11 NAPEPLD USH1C PCDHB13 RGS9 NMT1 RAB27A CERKL DHRS3 CNGB3 HNF1A GNAQ IMPG2 GRK4 PDE6C PROM1 MAK SAG MAP1B MYRIP SLC24A1 PRKCA SPATA7 GNGT2 TULP1 GNB1 CCDC66 IMPG1 FNTB PTPRK CIB2 GNAT1 CNGA1 LYAR GUCA1A CABP4 RDH8 CEP290 SLC24A2 GNAT2 IFT20 METAP2 FNTA PCDH15 RP1 GRK1 PDE6A TRPC3 RGS9BP GNB5 MYO3B CDS2 RD3 AIPL1 RAPGEF4 PDE6G RDH11 NUP42 PLEKHB1 NMT2 PTGS1 ROM1 GUCY2D PCP2 ABCA4 BBS4 PITPNM1 CDS1 RDH12 GPR52 TMEM237 GNGT1 PHLPP2 RGR CDHR1 PRPH2 CNGB1 CNGA3 VCAN PDC PDE6D AHI1 GNAT3 RCVRN PDE6B INHA RP1L1 OPN1SW RHO GPR88 CEP250 WDR19 IQCB1 CAMKMT PDE6H BBS7

Column: Table4.XLSX-photoreceptor_genes-Gene_HS
Caption: Click here for additional data file
Genes (173): TULP1 CROCC CNGA3 PKM PRPH RDH11 MERTK IMPG2 PPEF2 CETN1 CDH23 PROM1 GNAT1 RPGRIP1 VCAN REEP6 IFT122 CCDC66 DHRS3 SLC24A1 RAB27A SLC1A7 ARL3 TBCC SHANK2 MYO7A RGS9 DNM1 RGS9BP PITPNM1 CTBP2 CRB1 INHA WHRN GRK1 RAPGEF4 HSPA8 LCA5 LYAR PDE6H NPHP4 ATP8A2 ADGRV1 ENO2 CEP290 NPHP1 CABP4 CACNB2 GNB1 IQSEC1 GUK1 SLC24A2 MAK SAG TMEM237 SPTBN2 GPR52 GUCA1B MYO3B GNAT2 RCVRN CAMKMT RP1L1 PCDHB15 SDCCAG8 CIB2 IFT20 MPP4 KIF3A RIMS2 UNC119 NMT2 DNM2 PRPH2 CERKL AIPL1 CALM1 PDC ASRGL1 NMT1 MAP1A GNAT3 PRKCA CDS2 METAP1 LRIT1 KIF17 CNGA1 DLG4 BBS7 PTGS1 GUCA2B PEX6 CDHR1 HNF1A ATP1A1 NXNL1 ROM1 BSN MYRIP NAPEPLD PLEKHB1 FAM161A RDH8 DRAM2 RHO IFT57 PCDHB13 GUCY2D METAP2 PHLPP2 WDR19 GNGT2 EGFLAM NUP42 RP1 RGR GNGT1 CDS1 USH1G KIFAP3 CPLX3 FNTA OPN1SW GNB5 PTPRK MAP1B CEP250 PCDH15 CETN3 RRH FNTB SPATA7 GNA11 USP45 GPR88 KCNE2 PCP2 IFT52 PDE6G RD3 RDH12 ATP1B2 PDE6A AHI1 PDE6D IMPG1 TTC8 ABCA4 CNGB1 PDE6C PDE6B ARRB1 IFT88 USH2A DNM3 RIMS1 IQSEC3 CNGB3 MYO5A SNAP25 USH1C IFT140 GUCA1A TRPC3 BBS4 PACSIN1 CPLX4 TOPORS MYO3A IQCB1 GRK4 GNAQ

Column: Table1.XLSX-methylation-annot_symbol
Caption: Click here for additional data file
Genes (138): ZNF408 NMNAT1 CLRN1 PDE6G CCT2 DRAM2 LRIT3 CRB1 POMGNT1 RD3 CERKL PRPF4 CEP78 CDHR1 PITPNM3 DHX38 ATF6 IQCB1 PRCD SLC24A1 PDE6C PRPF3 RAB28 IDH3B SPATA7 LRAT SPP2 TTC8 AIPL1 ADIPOR1 BBS2 HMCN1 RP1 UNC119 PRPF8 GNAT1 FSCN2 POC1B RP1L1 GRM6 IFT140 PRDM13 CLCC1 CNNM4 GPR179 CNGA3 PCARE PRPF6 PRPH2 MFSD8 ZNF513 IFT172 LCA5 PDE6H CFAP410 PDE6A RGR MERTK PRPF31 GUCY2D GUCA1A BBS1 MVK SAG RDH5 ARHGEF18 PROM1 RDH12 RBP3 ELOVL4 IFT81 HK1 GNB3 CACNA2D4 IMPG1 CABP4 RPGRIP1 GRK1 NEUROD1 CNGA1 SEMA4A GNAT2 ABCA4 MAK KCNJ13 AGBL5 CFAP418 ARL2BP IMPG2 IFT38 PDE6B TOPORS NR2E3 RPE65 RP9 ADAM9 NRL BEST1 TTLL5 DTHD1 RIMS1 EMC1 RHO CRX FAM161A SNRNP200 ARL6 HGSNAT TULP1 KIZ CNGB1 RAX2 REEP6 CEP290 NEK2 OTX2 TRPM1 KIAA1549 EFEMP1 KLHL7 GUCA1B IMPDH1 EYS CYP4V2 RLBP1 GDF6 ARL3 CFH ROM1 TRNT1 KCNV2 CNGB3 SLC7A14 CTNNA1 USH2A AHR DHDDS SAMD11

Column: Table1.XLSX-HMM_states-annot_symbol; Table1.XLSX-Genes-Genes_hs
Caption: Click here for additional data file
Genes (136): NEK2 ARHGEF18 ROM1 GPR179 CACNA2D4 LCA5 KIAA1549 GUCA1A IDH3B CEP290 RP1 MVK NEUROD1 PRPH2 ARL6 RDH12 PRPF3 RPE65 CERKL CABP4 SAMD11 RAX2 ATF6 PRPF6 IFT81 POMGNT1 CFH GNB3 SEMA4A CDHR1 MERTK NRL PROM1 PDE6B DHDDS EYS DHX38 PRPF31 DTHD1 PRCD RIMS1 NMNAT1 ABCA4 ZNF408 SPP2 SLC24A1 TOPORS IMPDH1 ARL3 MAK GNAT2 SAG FAM161A KCNJ13 ZNF513 GDF6 OTX2 RGR CNNM4 CRB1 KCNV2 IFT172 FSCN2 RHO LRIT3 REEP6 CNGA3 GRM6 TULP1 SNRNP200 PDE6G USH2A TRPM1 PDE6H HMCN1 DRAM2 IMPG2 CNGB3 NR2E3 TTC8 RP9 SPATA7 CCT2 PRDM13 AIPL1 ADAM9 CNGA1 KIZ UNC119 SLC7A14 GUCY2D LRAT RDH5 CLRN1 POC1B AGBL5 HGSNAT CNGB1 HK1 MFSD8 RPGRIP1 TRNT1 RLBP1 RD3 PRPF8 BEST1 GNAT1 IMPG1 RAB28 GUCA1B PRPF4 AHR PDE6C GRK1 EFEMP1 BBS1 CRX IQCB1 ADIPOR1 RBP3 ELOVL4 ARL2BP KLHL7 RP1L1 PITPNM3 IFT38 EMC1 BBS2 CLCC1 TTLL5 CTNNA1 CFAP418 CYP4V2 IFT140 PDE6A CEP78

Column: Table1.XLSX-Retinitis_pigmentosa-Genes_hs
Caption: Click here for additional data file
Genes (83): IFT172 ARHGEF18 BBS2 SPP2 CRB1 NEK2 SAMD11 FSCN2 PRPH2 TTC8 IFT140 RGR ROM1 CLRN1 GUCA1B LRAT CNGA1 CYP4V2 CRX PRPF31 RP1 PRCD MERTK AHR HK1 ADIPOR1 TRNT1 EMC1 MAK CERKL RLBP1 SEMA4A ARL3 KIAA1549 NR2E3 ARL2BP PRPF4 TOPORS FAM161A SPATA7 USH2A RP1L1 HGSNAT CLCC1 IDH3B POMGNT1 DHX38 SNRNP200 PRPF8 ARL6 BBS1 REEP6 EYS AGBL5 ABCA4 PRPF3 RPE65 PDE6G DHDDS IMPG2 ZNF513 KIZ PROM1 KLHL7 MVK RHO BEST1 NRL SAG ZNF408 RP9 NEUROD1 PDE6A PDE6B CFAP418 TULP1 IMPDH1 SLC7A14 PRPF6 RDH12 IMPG1 CNGB1 RBP3

Column: Table1.XLSX-Cone_or_cone-rod_dystrophy-Genes_hs
Caption: Click here for additional data file
Genes (32): RAB28 GUCY2D CERKL RIMS1 RAX2 PDE6C PDE6H ATF6 CACNA2D4 IFT81 CNNM4 ABCA4 CRX AIPL1 PITPNM3 GNAT2 POC1B SEMA4A UNC119 CFAP418 ADAM9 GUCA1A TTLL5 PRPH2 CDHR1 CEP78 CNGA3 CNGB3 PROM1 RPGRIP1 RDH5 KCNV2

Column: Table1.XLSX-Congenital_stationary_night_bli-Genes_hs
Caption: Click here for additional data file
Genes (13): RDH5 SAG SLC24A1 GRK1 CABP4 GRM6 GNB3 RHO LRIT3 PDE6B TRPM1 GPR179 GNAT1

Column: Table6.XLSX-methylation_HS-annot_symbol; Table6.XLSX-HMM_states_HS-annot_symbol; Table6.XLSX-Genes_HS-Genes_hs
Caption: Click here for additional data file
Genes (10): UBAP1L SAMD7 PPM1N PDE8A PLK5 RBP3 FABP12 OPN1SW ANKRD33 RIIAD1

Column: Table3.XLSX-methylation-annot_symbol; Table3.XLSX-photoreceptor_genes-Gene
Caption: Click here for additional data file
Genes (177): GNAT3 WHRN GNGT2 PRKCA IFT20 AIPL1 PITPNM1 GRK1 CCDC66 CDHR1 EGFLAM PCP2 PDE6G PDE6H DNM1 BBS4 PCDH15 DRAM2 IFT52 SLC1A7 PTPRK BBS7 GNGT1 CEP250 NXNL1 IMPG1 VCAN RRH AHI1 KCNE2 MYO3B MAK CDS2 RBP3 RGS9BP CNGB1 PCDHB13 UNC119 CDH23 ASIC2 INHA CAMKMT USP45 PROM1 CABP4 HNF1A GUCA2B SPATA7 TOPORS GUK1 ATP1B2 SHANK2 DNM3 NUP42 ROM1 SNAP25 ABCA4 ADGRV1 DHRS3 GNAT1 BSN PDC CTBP2 TULP1 NMT1 IFT88 GRK4 SDCCAG8 PDE6C FAM161A PHLPP2 PDE6A FNTA GUCA1A CNGB3 KIFAP3 GPR88 PRPH2 KIF17 RDH8 PPEF2 METAP2 CEP290 CERKL CETN1 PTGS1 RDH12 TMEM237 GNB5 PEX6 LCA5 NPHP4 IQSEC3 DNM2 RIMS1 GNAT2 TRPC3 IQCB1 OPN1SW CIB2 ARRB1 CETN3 CACNB2 MYO3A RDH11 RGR RD3 ATP1A1 ATP8A2 IMPG2 LRIT1 CRB1 GUCA1B MAP1B PCDHB15 MERTK ARL3 CROCC PLEKHB1 SAG GPR52 PDE6B PRPH MYRIP PKM PDE6D RP1 RHO CNGA1 GNAQ GNB1 RIMS2 RP1L1 PACSIN1 NOS1 REEP6 USH1C NPHP1 RCVRN HSPA8 KIF3A METAP1 SPTBN2 IFT57 CNGA3 RAPGEF4 MPP4 GNA11 ASRGL1 FNTB ENO2 RGS9 CALM1 MYO5A RPGRIP1 USH2A MAP1A USH1G SLC24A2 CDS1 IFT122 GUCY2D PCDHB16 TBCC NMT2 IFT140 CPLX3 NAPEPLD IQSEC1 RAB27A DLG4 SLC24A1 LYAR MYO7A TTC8 CPLX4 WDR19

Column: Table3.XLSX-HMM_states-annot_symbol
Caption: Click here for additional data file
Genes (176): PRPH PDE6A NMT2 CNGB3 PEX6 GNB1 DNM1 CERKL GUCA1B NAPEPLD IFT52 USP45 NMT1 CPLX3 MYO3B GNB5 PCDH15 TTC8 ARL3 IMPG2 RGS9BP RPGRIP1 PTPRK GPR52 RDH8 BSN CALM1 GUCY2D DLG4 CABP4 RP1L1 RIMS1 FNTB RAPGEF4 METAP2 USH1C SLC1A7 USH1G DNM3 MERTK SHANK2 TOPORS IFT140 PRKCA RIMS2 BBS7 TMEM237 TULP1 INHA ATP1A1 SPTBN2 PTGS1 KIFAP3 SPATA7 NPHP4 WDR19 LRIT1 REEP6 IFT122 PDE6G PITPNM1 KIF17 MYO3A CPLX4 EGFLAM RHO IFT20 RAB27A USH2A ARRB1 IFT57 PACSIN1 PRPH2 MYRIP MAK CNGA1 CDHR1 CDS2 PCDHB15 CCDC66 GUCA1A ABCA4 CETN3 NPHP1 ENO2 CACNB2 ADGRV1 CEP250 METAP1 WHRN CTBP2 GRK4 RCVRN FAM161A CNGA3 MAP1B GNAT2 PLEKHB1 RDH11 CRB1 DHRS3 GPR88 OPN1SW RD3 RDH12 SLC24A1 ASIC2 PHLPP2 HNF1A IQCB1 GNGT1 PDC KCNE2 DNM2 PDE6D SNAP25 IQSEC3 IMPG1 VCAN TRPC3 ROM1 CEP290 PDE6C CETN1 IFT88 PROM1 MYO5A RGR SLC24A2 CROCC AIPL1 LCA5 KIF3A HSPA8 AHI1 MAP1A BBS4 GNAT1 PKM ASRGL1 TBCC GNAT3 PPEF2 MYO7A PCDHB13 LYAR RGS9 FNTA MPP4 GNA11 PCDHB16 DRAM2 GUCA2B RRH ATP1B2 SDCCAG8 GUK1 NXNL1 RP1 CNGB1 CDH23 RBP3 NOS1 PDE6H GRK1 ATP8A2 UNC119 CIB2 GNAQ GNGT2 CDS1 PCP2 SAG PDE6B CAMKMT IQSEC1

Column: Table3.XLSX-inner_segment_cell_cilium-Gene
Caption: Click here for additional data file
Genes (61): KIF3A USH2A DLG4 NOS1 DNM1 IFT52 RIMS1 LCA5 BSN IFT88 LRIT1 KCNE2 RPGRIP1 TTC8 MPP4 ATP1A1 USH1G CRB1 WHRN KIF17 REEP6 CROCC ARL3 TBCC CETN1 PACSIN1 IFT57 SNAP25 ADGRV1 CETN3 SDCCAG8 CACNB2 DRAM2 FAM161A CPLX4 PCDHB15 ENO2 CTBP2 KIFAP3 TOPORS CDH23 IQSEC3 ASRGL1 SLC1A7 USP45 DNM3 SPTBN2 IQSEC1 GUK1 HSPA8 UNC119 ATP1B2 MYO3A DNM2 NPHP1 EGFLAM IFT122 RIMS2 NPHP4 PKM CPLX3

Column: Table3.XLSX-outer_segment_phototransduction-Gene
Caption: Click here for additional data file
Genes (116): SPATA7 PDE6G GNAT3 SLC24A1 INHA TULP1 PLEKHB1 NAPEPLD CNGB1 RCVRN USH1C VCAN BBS7 MYO7A PRPH2 RAB27A IQCB1 ATP8A2 GNGT1 MYO5A FNTA MYO3B PEX6 CAMKMT RGS9BP CABP4 GUCA1B CNGA1 GNAT2 RP1L1 CALM1 PTPRK CEP250 PRKCA GUCA2B PTGS1 CNGB3 RAPGEF4 PCDHB16 RRH TMEM237 SAG PDE6B SHANK2 RDH8 IMPG2 PPEF2 GNGT2 WDR19 RHO GNAQ CEP290 AHI1 IFT20 CDHR1 ROM1 IMPG1 PHLPP2 CNGA3 IFT140 PCP2 RDH11 NXNL1 GUCA1A ASIC2 AIPL1 NMT2 ABCA4 LYAR BBS4 METAP2 CDS1 SLC24A2 TRPC3 GUCY2D RDH12 MYRIP ARRB1 CDS2 HNF1A CIB2 GNAT1 PDE6A PITPNM1 PDC NUP42 MAP1A RBP3 RP1 PDE6D GRK4 GNA11 GNB1 RGS9 PROM1 PRPH PDE6C RGR PDE6H NMT1 MERTK FNTB GRK1 RD3 OPN1SW CERKL METAP1 DHRS3 GNB5 MAK GPR52 MAP1B CCDC66 PCDHB13 GPR88 PCDH15
